Paper: PMC7575087
Gene lists read by software from the paper's tables and supplementary files (Rummagene). Names were converted to human gene symbols, whatever the organism studied; row order is not kept.

Column: pgen.1009097.s009.xlsx-SW_induced_enriched_motifs-Central_TF
Caption: box O1, MAX1 (myc-assocated factor X1) and glucocorticoid receptor response elements (GR) (Fig 4F, **S5 Table**)  SalmotifDB results—Transcription factor binding site analysis.(XLSX)  Click here for additional data file
Genes (43): KLF8 MYC NKX2-5 KLF9 SP4 BMAL1 ZNF729 RARA RORC ZBED1 BHLHE40 HSF1 NFATC3 SP3 USF1 NFYB ZNF714 STAT4 ZNF320 GABPA ZNF717 PODXL2 ZNF329 RFX2 LHX3 EGR1 BCL6 ZNF614 ZBTB12 SP1 GLI1 DMRT3 E2F2 VSX1 HIF3A USF2 ZNF483 NR1H4 NKX3-1 YBX1 POU2F3 HES7 FOXP2

Column: pgen.1009097.s009.xlsx-NOT_SW_induced_enriched_motifs-Central_TF
Genes (107): ZNF846 ZNF665 NFATC1 RUNX1 ZNF414 ZNF560 IRF9 RARA DEAF1 SRF SP2 NKX2-6 ZNF408 ZNF180 POU1F1 POU2F3 ZNF676 EGR1 NFATC2 ZNF33A ATP6AP1 ZNF528 TBX20 SPIB ZSCAN10 POU5F1 SP4 ZNF181 SHOX2 GMEB1 ZNF813 BCL6B LHX3 ZNF254 GTF2B ZNF836 VENTX USF2 ZNF682 ZNF44 NFYB NFIA ZFP3 PAX5 ZNF774 HES5 GCM2 DMRTC2 BHLHE40 TP53 FOXK1 HES2 TCFL5 ZNF257 GMEB2 ZNF250 TCF3 PRDM15 ZNF197 ZBTB14 GATA1 SRY ATF1 ZNF91 RORC ZNF410 FOXN1 FOXL1 ZNF787 CEBPD ZNF483 ZBTB20 NEUROD1 VDR ZNF343 ZKSCAN3 ZNF236 ZNF107 ZNF418 TFCP2 PODXL2 ZNF260 ZNF280B E2F1 ZNF211 ATOH1 CEBPB PAX3 ZNF691 SIX6 OTX1 BARHL2 SOX17 ZNF605 ZNF132 VSX1 DMRT3 TTK ZNF354A MAFF YBX1 ZNF816 IRX5 ZNF441 NR2E1 ZNF564 ZBTB26
